Source: Rummagene, which extracts columns of genes from supplementary tables. Genes are given as human symbols even where the study used another organism, and not in the table's order.

Genes (26): TET2 RPTOR IGH CDKN2C KDM5A SF3B1 AR KDM2B NFKBIA LRP1B DNMT3A DNM2 FBXW7 POT1 BRD4 SETBP1 TP53 NRAS WDR90 SPEN CD22 MAGED1 LEF1 PIK3C2G NCOR1 CDK8
Column: bcj201712x1.docx-0-Gene
Caption: Click here for additional data file

Genes (29): RAD52 FANCE PARP2 RAD50 NBN RAD51C TP53 ATR FANCG BRCA1 BLM RPA1 PARP3 PARP1 FANCI FANCA RAD54L BRCA2 BRIP1 FANCC ATM FANCM FANCD2 PALB2 FANCL CHEK2 PRKDC CHEK1 FANCF
Column: bcj201712x1.docx-1-Gene_Name
Caption: Click here for additional data file

Genes (13): CHUK MAP3K14 MALT1 TRAF3 BIRC3 PLCG2 GADD45B CARD11 SYK BCL10 PIM1 TRAF2 MYD88
Column: bcj201712x1.docx-2-Gene_Name
Caption: Click here for additional data file

Genes (36): H2BC11 TET2 SETD2 DOT1L H1-4 H2AC17 KDM2B KDM5C HDAC1 H2AC11 HDAC7 H2BC17 KDM4C KMT2C IDH2 IDH1 KAT6A ARID1A KDM5A H1-2 H2AC16 ARID2 SMARCA4 KDM6A EP300 NSD2 H2AC6 HDAC4 H3C2 NSD1 H2BC12 KMT2A CHD2 BRD4 H1-3 DNMT3A
Column: bcj201712x1.docx-4-Gene_Name
Caption: Click here for additional data file

Genes (8): CUL4A IKZF1 IKZF2 IKZF3 CUL4B CRBN DDB1 IRF4
Column: bcj201712x1.docx-5-Gene_Name
Caption: Click here for additional data file

Genes (24): CCND1 ARID2 ZRSR2 NSD2 BIRC3 PRDM1 NRAS FAF1 TRAF3 CD36 LRP1B RB1 BRAF WWOX CDKN2C ASXL1 TET2 FGFR3 KRAS BRCA2 ATM TP53 DNMT3A MAP3K14
Column: bcj201712x1.docx-6-Gene
Caption: Click here for additional data file

Genes (36): MAP2K2 TSC1 TSC2 JAK2 FGFR3 ERBB4 ALK JAK1 MAP2K1 SRC PIK3R1 DNMT3A RAF1 FBXW7 ARAF TET2 PTEN BRAF BRIP1 PTPN11 BRCA2 ABL1 NF1 FLT4 ROS1 MTOR EGFR KRAS NRAS STK11 PIK3CA CSF1R IDH2 SMO PIK3R2 IDH1
Column: bcj201712x1.docx-7-Gene
Caption: Click here for additional data file

Paper: PMC5386330
